Paper: PMC2694209
Source: Rummagene, which extracts columns of genes from supplementary tables. Genes are given as human symbols even where the study used another organism, and not in the table's order.

Column: 1755-8794-2-28-S2.xls-Template1_Spearman_corr_gene_ex-Gene_Symbol
Caption: template that described a peak or trough in expression level between ages 15 and **2**  Additional file 2Full list of significant probesets. Correlation coefficients, significance levels and gene information are provided for all probesets significantly correlated with a template showing a peak of expression between ages 15 and 25 (see text for details)  Click here for file
Genes (2070): CHST11, MAEA, ADGRB1, MAG, SPP1, ARPP21, NIPSNAP3B, IBTK, SGPP2, ODF1, NLGN1, DDRGK1, MTERF4, DYNLT5, TMEM8B, ATG5, NAP1L1, RPL41, SNRNP27, GCK, ZNF502, PGK1, B4GALT5, TBC1D9B, THEMIS, CTNNA2, TSPYL1, TMEM116, HECTD2, ASH2L, CACNA1B, H2BC15, ARMC8, FAXDC2, RAB23, NLK, LMAN1, RAN, KCNAB2, ANTXR1, POLR2C, MTREX, SEZ6, BPNT2, CCDC91, RFC3, SCGN, GRSF1, MYT1L, APC, TMEM47, CNTNAP4, IGF1, PRPF19, MBD4, DPYSL2, TTYH2, IDH1, NIPA1, RNASE1, KCNK1, GRHPR, GZF1, CLPX, MPP1, JRKL, TNFAIP6, ECHDC3, TAGLN2, UGGT1, NEUROD2, DDX24, SPARCL1, ANGEL2, CACNG4, LIPT1, TMEM170A, PNOC, DSTYK, NPFFR2, PIP4P2, AP1M2, LTBP3, EIF5B, SLC15A4, QDPR, SNX1, PPP1R1A, HTATIP2, TCF7L1, ZMYM6, HMCES, GPD2, SYT5, SDR39U1, LNPEP, TRMT6, SHMT1, RAB3B, DOCK10, GSK3B, SLC75A1, KCTD9, AFMID, CEP20, NPTX1, DDT, C6orf120, MAP1LC3A, RASGEF1C, MPHOSPH6, ANKH, MARVELD1, PDLIM2, SMU1, SNCAIP, RAB33A, INSIG1, ZKSCAN1, LYPD1, TECTA, SFXN4, CASC3, NDUFA13, GALNT14, MEX3B, FGFR1, IFIT1, SLC25A40, HLA-DOB, RALA, SPAG17, ID2, TARS3, LRRC3, HOOK3, TPPP, PLD1, AMD1, JAM3, MOXD1, GSTK1, SLC4A1AP, INAVA, ZBTB18, BRD2, MAP7, ABCA2, ENOX2, ZMIZ1, MRFAP1, ESYT3, SERBP1, UBE2A, IL38, PLEKHA2, SNX17, SH3BP2, ARHGAP10, NAPEPLD, WSB2, GTPBP4, STC1, TTC39A, PPIG, LMBRD1, C2orf42, DCLK1, ASPH, SLIT3, RAMP2, NUAK1, TSPAN4, LRRC36, PDE8A, TMEM25, DCHS1, PIP4K2A, MRS2, PPP1R16A, AFAP1, KPNB1, LPIN1, RAB40B, PEX5L, POC1B, SLC8A3, CCNF, GOT2, WDR89, ARL6IP5, BBS7, IFT80, NFIC, SLC25A51, CHI3L2, YES1, ETS1, PIGK, PPP3CB, M6PR, ATE1, HERC6, KCNJ6, THY1, HSPBP1, ANXA7, SCHIP1, MYH7B, CFDP1, PPP1R21, ELN, WWC1, THTPA, FSTL1, CFAP36, LANCL1, ESS2, HNMT, SLF2, GPX7, HIBADH, RAPGEF5, KCP, MARK4, PHC3, GNAQ, PPIE, FAM78B, THRA, KDM6B, INHBB, KIF6, GREB1, TECR, KCNA2, CDC14B, INPP1, PCDH20, CSRP2, TBC1D15, RFFL, HIVEP2, ZNF540, NT5C1B, MFN2, BCAP31, CELF1, SLU7, ERMP1, NAV2, DACT1, CYB5D1, MAN2A1, PXK, PDCD6IP, SLC25A34, SYT17, ZBTB8A, GLDN, SPTBN1, KIRREL2, RACK1, NDUFAF2, NINJ2, LGI1, DDX49, TIMM22, TJP2, GTF3A, GNA11, RELN, USP6NL, EEF2, PRICKLE2, TTC17, PSEN1, GLT8D1, DPF1, CCNDBP1, ENPP5, NT5DC1, DENND10, PLS3, BBS2, DIP2C, TMEM163, AGK, UTP15, TTYH3, APOD, PAK3, NEFH, LPCAT1, IKBKG, URB1, ATP6V1B2, LRFN4, AFF2, YPEL2, PGM2L1, ESR2, CTSF, CUL2, CKB, BCL6B, BPNT1, PLXNA3, BBX, WIZ, SEL1L, RBM34, HDAC10, COL16A1, IMMP1L, SCMH1, WDR1, GPR150, NEK3, LYPLA2, PREPL, PLRG1, GSKIP, MRFAP1L1, SCNM1, SEPTIN4, SLAIN1, RASA1, TP53BP1, RANBP2, CYB5B, TRAPPC10, HMGB3, CCNB1IP1, MTDH, RAB28, PHAF1, YPEL4, PDE4D, STAMBP, SNU13, BCL2L2, MTAP, RPA1, IFNGR2, SLC20A1, FOXN2, MATK, NREP, CUX2, C5AR1, EIF4E, VRK3, TCEAL8, PWWP3B, TMEM144, BMAL2, ZMYND11, KCNK12, SRPK1, RCAN1, AARS1, CXXC1, XPC, MCEE, SPOCK3, TIMM8A, DNAJC3, LYPD6, ZMYND19, DCLRE1C, NEU4, GMCL1, LAMTOR5, OR8B8, LAMP2, OR6B1, NKIRAS2, ARL6IP4, IL34, PLAGL1, HIVEP3, PEX1, DNAJC21, TBX1, NAB1, PDPN, ANKRD46, USP31, TUBB2A, KLHL23, PNMA2, EFNB2, LTAP1, CDH11, CNKSR3, KIAA1549L, BTG3, SEC14L5, GYG1, TMF1, CHCHD7, GNB2, KCTD18, WASL, HAS3, RNF111, NGB, RPLP0, LOX, COMMD7, INPP5A, ZBTB46, NETO2, POLB, PGM2, DET1, NUDCD2, UXT, BAIAP3, FRMD4B, STX16, BMI1, CDK6, HES4, EIF2S2, VPS13D, H2AZ2, DCAF8, YIPF6, MYLK, GMPR2, RAB26, TMEM132C, MREG, SORT1, PLPPR2, OSBPL2, OTUD7B, SH3TC1, FBXL5, NLGN2, COX6B2, NOL3, SLIT2, RASA3, EXOC6B, PCGF5, CRKL, UBAC2, PCGF2, RABIF, WFDC2, SLTM, CERCAM, CBX7, UBA3, CDC50A, FRZB, MBNL2, UFM1, COL11A1, FBXO7, C14orf119, PDE1C, GFM1, SOX4, LGR6, HHIP, SOCS1, PRIM1, SZT2, PEX19, SPG7, SLC52A2, DYNLL1, CSPG5, ACTR3, BTC, CKAP4, STOX2, SRR, SPATA2L, PLCD3, DDHD1, PPP1R14A, PPP4R3B, FARP1, CAPN3, TMEM243, GIT1, CASP3, SLN, DCAF12, IGFBP5, NDUFV1, NEMF, RICTOR, ACADSB, STK39, ABCC5, ITGA2, LINGO2, ENSA, FH, SLC24A3, CHD3, MOB3B, ZMPSTE24, TNS2, MTIF3, ERBB3, SLC5A11, JADE2, LIMS2, STAMBPL1, XKR4, IER2, NCOA7, WDR36, HDGFL3, TAF4B, APPBP2, ADAM19, DAP, PDE4DIP, CREBZF, IFFO1, SUFU, PFKP, DDX1, GABRG1, CREBBP, SGK3, MCUB, COPA, API5, PTK6, CLDND1, LASP1, FBXL3, RFX3, ADSS1, CES2, SLC25A19, FDFT1, FREM1, NDUFS2, DDX42, COMTD1, RUNX1T1, PADI2, MN1, RALGAPA2, PGR, CENPM, RBSN, GLRB, TUBGCP3, EMC1, LANCL2, ZWINT, PAK5, PCDHA2, MYRIP, SAMD1, WLS, SDK2, TFDP2, UROC1, RAB9A, TMEM64, NTPCR, CLGN, TP53I3, STEAP1, ENPP4, PDCD10, SERINC1, UBR1, ST8SIA1, CCND3, ARAP2, C7orf25, NECTIN3, EHD3, MTM1, ARL16, ENO2, EPHA5, UNC13C, ME1, TKT, RNF40, SENP2, WNT2B, CDYL, TRIM59, SPCS1, ITCH, FRMD4A, QTMAN, HLA-DQB1, LPGAT1, EPG5, CEP70, GRIN3A, RTEL1, JMJD1C, PLP1, CYGB, IVD, MAPK7, TMX3, MAL, FABP7, BCL6, PIGP, NRG1, ZXDC, KATNIP, FLII, RPL4, YWHAH, URI1, GRIK5, CREB5, DRAXIN, ERMN, ITPR1, VPS35, SCN1A, MAST2, LAPTM4B, LARP6, DDB1, R3HDM1, RAB21, SUPT7L, SNX11, ARMC1, SLCO3A1, TMX2, PTBP3, RALGPS1, RTN4, TLCD3B, KLHL3, COL9A1, TMEM132A, SRSF2, FBXL14, FUT5, LGALS1, GPR62, PPWD1, ARHGAP35, HADH, BHLHE41, NUTF2, OARD1, COX5B, PDE6D, RBM11, CTNND2, MBP, PCNP, ANKRD23, SMIM14, PDK2, TENT2, GAS2, RCBTB1, PC, IPO5, TRIO, FUNDC1, TXNDC11, C6orf89, ETS2, PLSCR3, WIPI2, PRKCH, WNT10A, ULBP2, CLIP4, TMEM267, IFT140, CSRP1, C21orf91, SFT2D1, GLS, DNALI1, SACM1L, ZRANB2, SLC35F6, ARVCF, GCA, TAFA1, KLHL25, GNAZ, BACH2, GRM4, GNB1, FGF16, RTP1, MYCL, PLEKHH1, ZNF664, TGOLN2, MORF4L1, CDK14, TMX4, DESI2, TDRP, TSEN15, PHF21B, CLMN, ARFGEF1, SH3RF3, ARPC1A, PPP1R15A, VANGL1, ETNK2, PCDH18, DOCK5, RASSF7, CYLD, RTL6, GPR155, SH2D5, TACC1, VAV2, CZIB, ROGDI, TXNDC15, PPA1, CEP63, GAB1, LRP5, BRD7, SELENOP, BHLHE22, EEIG1, BPTF, MXD1, PGLS, DCAF7, RGS2, LIAS, TMEM106B, PIK3R4, SERPINE2, NCAN, DUSP4, PRR13, ASXL3, TCFL5, NR2C1, GPR108, DZIP1, POLR1D, GUCA1A, PGCKA1, RDH10, CLDN1, HHATL, CNST, PITHD1, WDR20, TBC1D8B, RALGPS2, MPZL1, PSMD10, COX15, USP54, SNX30, SEC16B, ZFTRAF1, CYB5R1, PBX1, KLHL32, CELF5, MDN1, RNF122, FAM107B, FAIM2, FGFR1OP2, USP36, KIR2DS2, CD48, SLC25A27, UBE4A, TRMT112, GOLGA5, TAGLN3, ANKS1B, NWD2, TMEM151A, CAMK1, FBLIM1, MAP6D1, ARHGEF25, CHMP1B, SPART, MYB, C1GALT1C1, SREBF1, CDC50B, TSPAN5, PHF20L1, ZNF428, SLURP1, NDUFB9, TESPA1, SPARC, CITED2, PODXL, ERGIC2, MRAP2, SOX1, TF, MPI, TATDN2, DNAJC12, CTTN, TRIB3, GPRC5B, MARF1, LHPP, IRF3, FAM13C, TPCN1, CELSR1, NR2C2AP, PPP4R2, VAMP1, PRR14L, XDH, PLLP, HINT1, NAV3, ACTR1B, NLGN4X, CCAR2, DHCR24, COQ3, YBX1, PDE1A, GPR160, DMWD, DYSF, SENP8, SPTLC3, MAFK, FAIM, CALB2, FLCN, COL1A1, DEPDC7, PLA2G4C, PJA2, SLC1A6, PPFIA3, SOD1, CSTF2T, SLC29A4, ANKRD39, RIMS3, MELK, TEX29, GAS2L3, SLC25A3, ERBIN, GREM2, METTL21A, ZNF536, PIK3R2, FZR1, AKAP8, TMEM59, ADAMTS9, ALG14, COPS6, SCAF11, IGF2BP2, CCDC28B, FIS1, KLF5, ENPP2, FSTL5, VSTM2L, SLC7A6, SRP68, ITGA2B, DNAJC8, GULP1, PTEN, ADPGK, RAPGEF3, DNAJA3, CSMD2, CAMK2N2, COP1, SPEG, GNG4, DRC8, ZBTB38, RNF2, STAT4, ECSIT, AGA, SSTR1, DUSP26, BCCIP, GRB10, ZNF224, EIF4A3, CARMIL1, THBS2, ELMO2, KANK3, CLIP3, ARHGEF10L, STRADA, ZNF436, C9orf72, KYAT1, PLCXD3, PRKDC, COL4A1, LUZP2, KIZ, GPR180, KRT31, FIG4, NR2F1, DLG5, STARD13, KIAA0753, TDP1, PTGIR, CEP72, GAL3ST3, IMPA1, CNDP2, UBE3D, TNNI3, DACH1, ACTN2, SRP72, LRRC4C, TSNAX, TIMMDC1, P2RX7, PSMC5, BRINP2, SH3BGRL2, CSNK1E, SCN3A, MAP3K10, DNAJB5, NT5DC2, KIF13B, YOD1, SLC44A1, PPM1A, MOSMO, FAM13A, RTKN, MMD, CRYBG3, IGSF21, PHLDB2, PURG, TSSK3, RANBP9, SLAMF1, ATP5PF, ADCY1, CLPTM1L, SUN5, SYNM, UBE2Q1, KLHL12, PABIR2, TMEM98, PHF10, MAP7D1, TSR2, C5, FNIP1, RRAGC, DCX, ERBB4, GRAMD1A, ARMC7, SLC25A32, APP, MRPL22, POLR2F, RNF220, PSMD6, SLC33A2, SLITRK2, CEL, ASAP1, WFIKKN2, PCYT1B, OSBPL5, PTPDC1, RYR3, PRLR, MIGA1, EMG1, NFE2L3, SULT1E1, RPS2, ZCCHC14, SURF4, NEK7, PURA, RIOX2, MMP2, CHPF, WAC, S1PR5, SERINC3, MTIF2, KIF5C, ZMYM4, CNTN2, CLCN4, LGI3, MAP1LC3B, TM7SF3, GFOD1, GALNT6, NRP1, GPM6A, ATG7, NRG2, RPL14, SYT9, NSMF, POP4, TCAP, CCDC167, AGPAT1, RRAS2, GLTP, CD24, KIAA0930, OPALIN, XYLT1, EIF4EBP1, PCDHA5, HSPA2, CENPN, LMTK1, PBK, TOP2A, COMMD1, SCLY, UTP3, AHI1, BCL7B, C6orf62, PLAAT3, TIMM10B, RTBDN, TPRN, COL4A2, TM2D1, MEMO1, GNG13, VHL, MOG, BEST1, SIMC1, PRNP, UBXN11, COQ8A, CDKN1B, TCEAL3, GPI, GLIPR1, DPH5, CAMK2B, AGAP3, SPINT1, PFKFB2, EIF4A1, ISCU, TSPAN18, ADORA1, PPP3CC, VPS37D, EFS, PELI3, DAB2, UFSP2, LRRC61, GALNT15, LOXL1, CPEB1, ADGRG6, CRMP1, TCF4, PPP1R26, ENDOD1, CXCL14, KLHDC2, ASPA, DTL, GUCY1A1, ALDH1B1, C2CD2, KLHL29, DYNC1LI2, ZBTB20, DBNDD2, SYNE1, VPS4B, DOK1, RASGRP3, PRPS2, LYN, GPSM2, PLPPR4, TAF1D, GPR4, KIF21B, UBB, LRP8, NRXN1, RND3, NR3C1, ABCA8, ADAMTS17, TRIM23, GPATCH2, CHD1L, OGFOD1, DIAPH2, SUN2, KPNA1, PLEKHB1, RNF114, NMRK1, PPL, WNK1, MME, FBXW11, CEP170, P3H4, RPS6KC1, KDSR, ZDHHC12, HIF1A, ELOA, SLC14A1, BNIP3L, ASCL1, AKAP12, YPEL5, NMT2, AKTIP, CSDC2, KIF3B, EPHB3, SLC31A2, CREB3L1, DNAH17, TENT5A, LGALS8, LACTB2, GPR153, DOK4, THBS1, MAN2A2, ACTR6, COLGALT2, OXR1, CSTF2, DYRK3, EXT1, MTRR, EVI2A, SPTLC2, DLD, TOMM20, STMN2, CAST, ITPRID2, RCC1, MICOS10, CAPS2, CBR1, ICOS, CARMIL3, UBE4B, NPC1, MTO1, NCKIPSD, DYRK2, SYNDIG1, PRR14, PARN, TNKS2, GCLM, ZNF44, SBK1, ARL8B, FAHD2A, CYP2J2, TLCD4, CRTAP, NUDT2, LRRC47, TYMS, CELF3, DCPH1, ZNF148, KLK7, UCHL5, H2AC25, FCGRT, OSBPL1A, PEX11B, ZNF697, SOX6, RPL39, GTPBP10, BTNL9, SACK1H, MOSPD2, SNX24, PTPRA, DAZAP2, BACE2, OSBP2, RPS18, C1QTNF4, AK5, PPM1H, PAPOLA, DNAAF9, TSLIG3A, ZNF655, CENPV, PLXNB3, CACNA1A, SSH1, TRAPPC3, TACR1, NAA38, TMEM245, MYBPC2, CRYZ, COX6A2, INHBA, CDKN1C, ALKBH2, RPL12, GPR19, ZCCHC4, BUB3, RALBP1, ADISSP, PRRG1, CCDC106, NTNG2, CRISPLD1, GPR37, SMIM12, CYTH3, SRPRA, FGF11, SMPD1, NR3C2, STEAP2, KCNS1, USP48, PSMC2, SMPX, TNC, IDH3B, ALKBH3, RAPGEF6, NANOS3, GSG1, CREBL2, TMEM52, BZW2, SLC35D2, TATDN3, TERF2IP, GGNBP2, CHTOP, GPALPP1, CD55, NCAM1, TTBK2, HORMAD1, TOP1, GALNT10, KDM1B, POLE3, CRYZL1, SYN2, MRPS18C, LUC7L2, TSEN54, KLF6, MYBBP1A, TRIM2, ISG15, KLF12, TTC9B, PENK, MFF, NFX1, PWP2, CHERP, OAZ2, EPM2A, KRT222, ABHD17B, EIF3K, FITM2, PROM2, RUVBL1, KLHDC9, TSPAN14, SOAT2, TPT1, CCDC126, ERC2, SRSF5, PAK6, TSKU, ENOSF1, ZNF398, CDK18, SLC16A2, SLC38A2, LRRFIP2, BRINP3, S100A10, SOX11, SON, TXLNG, HDHD2, DMAC2L, SPRN, TSN, TLL2, AOPEP, EVI5, SEZ6L, DACH2, SMG5, UBLCP1, MYOT, FGF13, POPDC3, CNP, ZFYVE16, GJB1, LTBP4, PTPRG, ZNF226, PPP1R14B, FAM162A, EXOC3, THYN1, DPYSL3, SLC22A15, ACTRT3, LIPA, DPAGT1, CXXC5, FNBP1L, GPC6, RPRM, PNKD, SLC37A1, PITPNC1, NECAB1, SMARCD1, XPO5, GKAP1, ST18, METTL9, MMGT1, DCLK3, AMMECR1, ATPAF1, STXBP3, IPO13, SLC3A1, JAKMIP3, SEC16A, CLCN6, VPS26A, VMA22, PTH2R, FGD1, ATP6V1A, JDP2, DEAF1, COL9A2, NXPE3, SGMS1, FHIT, TMEM165, GNB4, TRAK1, TPD52, CMTM5, KIFC2, ZNF74, MPDZ, RNLS, HMGN1, HIGD1A, GALNTL5, RIF1, CPD, ETV6, SRGAP1, LDB3, METTL13, NAV1, TANGO2, LAMP1, PAFAH1B3, RNF13, RTCB, PDCD4, UBXN4, TMEM70, ARID3B, PLPPR5, AKT3, AK9, NEFM, ACVR2A, RPL29, EFNA1, SEPHS1, NPY2R, JKAMP, GSTZ1, TTL, MRPL51, KCNG1, CUTC, WDR91, MIA3, MRPL33, DEPTOR, SRD5A1, MCU, VRK1, PSMB2, HAPLN4, EPB41L3, TNFSF8, STUM, MYO5B, UFC1, UST, HS6ST2, SLK, KRTAP5-9, CYFIP1, TMC6, MON2, GIPC1, PAIP2, R3HDM4, TMEM42, MYL6B, RNF7, C10orf90, ZNF576, RAB14, MEIS2, DECR2, YPEL1, RRAGD, ANLN, PLXND1, IGFBPL1, PCMT1, LRRC7, TOGARAM1, PRSS23, TMOD3, WBP4, TCP10L, GRAP2, TRMT11, HSD11B1, MAP2K1, ISYNA1, DHRS13, PPP1R3E, MID1, CHD6, PEG3, GLRX2, FAM110B, PPFIBP2, FTO, STK11, NFASC, UQCC1, TNNT2, AGRN, FBXW9, PLA2G7, EFHD2, PABPC3, MFHAS1, SLC39A11, KIAA0232, ACSL1, ATP6V1E2, PLEKHG3, F8, DNAJC16, ESD, FOXO3, SMPD3, IL1RAPL1, WASHC5, FAM171A1, CAB39, GATA5, PEG10, BLVRA, ACTR3B, SYCP2, U2AF1L4, ESYT1, EEA1, SH3GL2, COL4A5, TBC1D10A, SLC23A3, CALN1, ID3, TUBB, CABP1, PSRC1, TTLL11, SYNJ2, EMC2, DPY19L4, ABCG1, NFS1, NUB1, TOX4, SHANK2, ZNF483, TTC1, JOSD1, PABPC1, PODXL2, EMID1, GDE1, PDE5A, G3BP2, DPY19L2, PI4KA, ATG3, COX14, ATG13, ENY2, PRMT2IP, CDH19, PGRMC2, PSMD4, DYNLRB1, THAP10, DUT, ELOB, SEZ6L2, DUSP23, PSMA7, POLR3C, TRIP12, CNIH2, PALS1, H2AC4, NUSAP1, SSB, MBNL1, TSGA10, TMEM41B, EIF2AK3, PCSK6, RBP2, GPATCH4, CDK16, PIERCE2, DLGAP4, DENND2A, N4BP2L1, FAAH, RBBP7, SYNJ1, DNAJC18, CFL2, ANKRD6, CKS2, PRUNE2, NIPAL3, DPM1, AP1S2, ERICH1, CACNA1G, RSPH9, TPP1, ATF5, PDZRN3, RPS6KB1, SGSM3, MEF2C, OLFM2, PPP1R16B, KLK6, MCMBP, SNX19, TRAF7, SYNPO2, TTC7A, MRM1, REPS2, POLR1B, FMN2, KLHDC1, DLG1, MTUS1, SSBP2, KIAA0513, ZNF280D, TMEM14C, CPAP, PQBP1, SPRY2, DNM3, C1orf21, PAWR, TMEM230, HDAC11, ARK2C, TMEM63A, SDAD1, TXNDC12, RBPJ, PTGIS, WDR5B, CRLF1, RPL32, DSCAML1, R3HDM2, NR2F2, KRIT1, ABTB1, LOXL3, KYNU, FRYL, FBLN2, CPM, CXADR, SCARB2, RET, CHURC1, NOS2, NMD3, SYF2, MTMR10, EXTL2, PPP2R2A, EIF4H, ATG2B, MIMS2, MGAT4B, CRY2, RCAN2, KAT5, TUG1, CLCA4, RTF2, ELP3, FA2H, IFT88, SCP2, APIP, RBP7, ZBTB24, ARPC2, PLEKHO1, NUP98, LIMD2, DNAJC6, ST13, STAT1, RNF128, RAC1, PPM1M, TRPC4, SYT11, SYNGAP1, RPE, KCMF1, ICMT, HUWE1, ANKRD40, SCRN3, PAFAH1B2, ATAD3A, CTSG, CCK, PTPN6, C8orf34, CADPS, YY1, NDUFS7, MMP16, HDAC9, LRRC56, STX8, HSBP1, BFSP1, NDUFAF3, NGRN, PIGO, MAN2C1, HIF3A, MAPRE1, ARIH2, RPL5, NGDN, ARFGEF2, ELOVL1, LHFPL2, ACYP2, CD46, MYOM3, UBL3, JAM2, SSH3, TATDN1, ATXN3, PRG2, PARP6, GLT8D2, CD248, MRPS9, KBTBD3, AIM2, RAVER2, POLRMT, EDIL3, S100A1, CASK, CELF2, NONO, PTCD3, WBP2, MXRA7, GSDMD, RNF167, MAFB, ERC1, TMEM229B, RPA3, GABRG2, MRPL46, KIDINS220, ADTRP, POU3F2, FZD1, HAPLN1, CCDC25, DPM2, SLC12A2, ZNF365, CHIC2, TM2D3, PICALM, CLCF1, VOPP1, OMG, KIFBP, ZDHHC20, SGTA, PPM1E, GPRASP2, SYT12, PIK3CB, MMP24, PPIF, CCDC80, DMAP1, TMEM125, KCNQ5, SCN2B, TMEM204, PPT1, ATP5MJ, PTPRO, NDUFA10, NRIP2, BHLHA15, RTN3, FN1, PAICS, MTHFS, ERLEC1, PYCR1, YIPF5, COQ5, MXRA5, ZNF25, TIMM8B, SERAC1, NPY1R, AKAP7, TANC1, PRSS1, GPR161, SLC35B4, SCG2, DHRS7, HAPLN2, PCYT1A, COL1A2, CDC42BPG, TMPO, DUSP8, ALDOA, HMOX2, POFUT2, B4GALT2, SCTR, NMRAL1, GSTO1, PYROXD2, RASGRF2, COL3A1, RNF157, COX11, RPIA, ZNF189, OXNAD1, RCBTB2, ATP10B, EIF5A2, CPOX, KMT2E, SOCS7, MPHOSPH8, ABLIM2, ANAPC5, AP3M2, SMARCA2, DAAM1, WASHC4, WDR70, CRYL1, SCCPDH, DLG2, ZNF571, CUL4B, PACS1, CTSD, MAPT, BRD8, EPM2AIP1, SLAIN2, PRKCI, MCF2, SFR1, NRXN2, VPS37B, NDUFB10, CSTF1, GFOD2, SCN1B, MRPL30, MPP7, GTF3C3, ADAR, AGGF1, SLA, ZNF451, DOT1L, ARL2, MOSPD3, ATP6V1E1, RHBDL2, RPS24, HEY1, TOR1B, RPLP1, RGS11, WWC2, NAA50, BRAP, DDX18, KAT7, DOK5, FMNL1, ADAMTSL5, TTF1, SBF2, HLF, ADCY8, UBA5, MAZ, LRP3, DKK3, GGN, PTMS, BOD1, PRKAA1, BCAP29, KIAA1755, USP30, ZNF273, GAMT, DDAH2, PIK3C2A, IPO11, ADAMTSL1, SLC44A5, LURAP1L, POLE, MAPK1, TRUB2, CERS6, KCNQ3, CDC42EP2, TMEM126B, GLDC, CIC, PLEKHA1, EPDR1, NPR3, CCNE2, EXOSC1, RGS20, FCGBP, TRIB2, ARHGAP26, RNF125, ORC5, LIN7C, TMTC2, HNRNPA3, TLE3, RNF130, PHACTR2, ECHDC1, AVPI1, TJAP1, KITLG, CARD9, SEMA4D, MTMR6, CDH3, NUCB2, ASPHD2, SLC33A1, CALCOCO2, PRKCZ, MTMR2, ARB2A, RMND1, NUDT16, LUZP1, SCUBE3, MASP1, ZNF169, TTLL5, HDDC3, DST, PYDC1, STK31, HIF1AN, SMAD5, TRIM16, TOR1AIP1, TFR2, SUPT6H, SCPEP1, PACSIN2, RHBDL1, TSPAN31, RPL36, C17orf75, CAP1, MRPL48, TG, PMPCB, KCTD12, CA4, GOLGB1, COG6, GPRASP1, IL17RB, BMP5, FBXO21, DAGLB, TYRP1, ATP11A, CAPN5, SPATA2, POLR2H, RETREG2, SAV1, EVL, HMG20A, DNAH10, SDK1, KCNH7, SOHLH1, NECTIN2, ZNF599, SLC12A8, CNDP1, LAMC1, RNF170, MTX3, C6orf141, KCNQ1, PTPN2, SLC4A3, ANGPT1, GNAO1, TRAP1, CCDC28A, PTK2, FOLH1, CLMP, CCDC47, TMEM108, SMARCA5, KCNH8, RNASEL, MYRF, PIK3R1, RGS13, GJC1, NPNT, EZH1, CHRNB1, TGFA, ZNHIT6, RAB4A, KIAA1958, RNH1, HAX1, MACROH2A1

Column: 1755-8794-2-28.nxml--Symbol
Caption: template, i.e. they reached a peak in their expression levels during late adolescence (Table **3**)  Myelination related genes showing expression changes during adolescenceCLDN11CNPMAGMALMBPMOBPMOGPLLPPLP1MPZL1ASPA
Genes (11): MBP, MOG, PLLP, CNP, MAL, ASPA, CLDN11, MPZL1, MOBP, PLP1, MAG
